Paper: PMC5896562 (part 2 of 67)
Gene lists read by software from the paper's tables and supplementary files (Rummagene). Names were converted to human gene symbols, whatever the organism studied; row order is not kept.

Column: NIHMS882515-supplement-Supp_Table_4.xlsx-GSEA_Genesets_Analyzed-GRPEL2
Caption: to annotate differentially enriched biological pathways (Fig. 2b, c, Extended Data Fig. 4, and **Supplementary Table 4a–f**)
Genes (2404): A2M, AADAT, AAK1, AAMP, AARS1, AASS, ABAT, ABCA8, ABCC4, ABCC5, ABCD1, ABCD3, ABCD4, ABHD2, ABI1, ABI2, ABL1, ABRACL, ABTB1, ACAA1, ACADM, ACADSB, ACAP2, ACD, ACKR3, ACLY, ACO1, ACOX1, ACOX3, ACP5, ACP6, ACSL1, ACSL3, ACTN1, ACTN4, ACTR3, ADA, ADAM12, ADAM15, ADAM19, ADAM9, ADAMTS1, ADAMTS3, ADAMTS7, ADAMTSL3, ADAR, ADCY7, ADD2, ADGRG6, ADGRL3, ADI1, ADIPOR2, ADK, ADM, ADORA2A, ADORA2B, ADSL, ADSS1, AEBP1, AEN, AFAP1L2, AFDN, AGFG1, AGGF1, AGO2, AGRN, AHCYL2, AHNAK, AHR, AIF1L, AK2, AK3, AK4, AKAP11, AKAP12, AKIRIN1, AKR7A2, AKT1, AKT2, AKT3, ALCAM, ALDH18A1, ALDH1B1, ALDH2, ALDH3A1, ALDH3A2, ALDH3B1, ALDH4A1, ALDH5A1, ALDH7A1, ALDH8A1, ALDOA, ALDOC, ALG12, ALG9, ALX1, AMD1, AMFR, AMIGO2, AMOTL2, AMPD3, ANAPC5, ANK3, ANKH, ANKRD11, ANKRD6, ANO8, ANTXR1, ANTXR2, ANXA1, ANXA2R, ANXA4, ANXA6, AOPEP, AP1AR, AP1B1, AP1S3, AP3S2, APBA3, APC, APH1B, APLP1, APOD, APOE, APOLD1, APP, APTX, AQR, AR, ARAP1, ARB2A, ARCN1, ARF1, ARFGEF1, ARFIP2, ARG2, ARHGAP27, ARHGAP35, ARHGAP4, ARHGAP42, ARHGAP45, ARHGAP5, ARHGDIA, ARHGDIB, ARHGEF10L, ARHGEF2, ARHGEF25, ARHGEF6, ARIH1, ARL2BP, ARMCX2, ARNT2, ARPC3, ARPC5, ARRB2, ARRDC3, ARSA, ASAH1, ASB7, ASL, ASNS, ASPA, ASPH, ASPM, ATAD2, ATF2, ATF3, ATF5, ATF6, ATG13, ATP10D, ATP1B1, ATP1B3, ATP2A1, ATP2A2, ATP2A3, ATP2B4, ATP2C1, ATP5F1B, ATP5F1C, ATP5F1D, ATP5F1E, ATP5IF1, ATP5MC1, ATP5MC2, ATP5MC3, ATP5MJ, ATP5PF, ATP5PO, ATP6V0A2, ATP6V0C, ATP6V1B2, ATP6V1F, ATP8A1, ATP8B1, ATR, ATRIP, ATXN1, ATXN7, AURKA, AUTS2, AXIN1, B2M, B3GALNT1, B3GNT5, B4GALNT1, B4GALT1, B4GALT2, BACE1, BACE2, BAD, BAG3, BAIAP3, BAK1, BAMBI, BANF1, BARD1, BAX, BAZ2A, BBLN, BBS4, BCAP29, BCAR1, BCAR3, BCHE, BCL11A, BCL2, BCL2L1, BCL6, BCL7A, BCL9, BCR, BET1L, BHLHE40, BIK, BIRC2, BIRC3, BIRC5, BKGD, BLCAP, BLMH, BLTP2, BLVRB, BMAL1, BMI1, BMP1, BMP2, BMPR1B, BMPR2, BNIP3, BNIP3L, BPGM, BPNT2, BRCA1, BRIP1, BRSK2, BSG, BST1, BST2, BTBD1, BTBD9, BTG1, BUB1B, C10orf88, C11orf24, C12orf57, C1GALT1, C1QTNF6, C1orf35, C2, C2CD3, CA12, CA2, CA8, CABLES1, CACNB3, CACNB4, CADM1, CALM2, CALM3, CALR, CAMK2G, CAMKK2, CAPG, CAPNS1, CAPRIN1, CARF, CARS1, CASC3, CASK, CASP2, CASP6, CASP7, CASP8AP2, CAT, CAV2, CBFB, CBS, CBX5, CBY1, CCDC88A, CCL18, CCN1, CCN2, CCNA2, CCNB1, CCNB2, CCNC, CCND1, CCND3, CCNE1, CCNE2, CCNF, CCNG1, CCNG2, CCNL1, CCT2, CCT3, CCT7, CCT8, CD164, CD200, CD22, CD276, CD58, CD68, CD70, CD74, CD83, CD9, CDC25A, CDC25B, CDC37, CDC42, CDC42EP2, CDC42EP5, CDCA5, CDH2, CDK1, CDK19, CDK2, CDK2AP1, CDK4, CDK5, CDK5R1, CDK6, CDK7, CDK8, CDKN1A, CDKN1B, CDKN1C, CDKN2A, CDKN2B, CDKN2C, CDR2L, CEBPB, CEBPD, CEBPG, CECR2, CELF1, CENPA, CENPB, CENPE, CENPF, CENPN, CEP250, CERK, CERS1, CES2, CFAP44, CHCHD5, CHD1, CHD3, CHD9, CHEK1, CHIC1, CHKA, CHMP1A, CHPT1, CHST11, CHST2, CHST6, CHTF8, CHTOP, CIAO3, CIB1, CIP2A, CIRBP, CISD2, CISH, CITED2, CKLF, CKMT2, CKS1B, CKS2, CLASP1, CLCN2, CLCN3, CLCN4, CLDN14, CLDN15, CLDN7, CLGN, CLIC1, CLN5, CLN6, CLSTN3, CLTA, CLTB, CMBL, CMC4, CMPK2, CMTM3, CNOT6L, CNOT7, CNPY2, CNTF, COA7, COL11A1, COL15A1, COL18A1, COL2A1, COL3A1, COL4A6, COL6A2, COL9A2, COLGALT1, COMMD1, COPA, COPE, COPG2, COPS5, COPZ1, CORO2A, CORO2B, COX10, COX15, COX4I1, COX5B, COX6B1, COX7B, CPD, CPEB1, CPED1, CPNE3, CPSF1, CPSF6, CPT1B, CPT2, CRABP1, CREB1, CREB5, CREBBP, CREBZF, CREM, CRIP1, CRK, CRKL, CRLS1, CROT, CRTAP, CRYAB, CSE1L, CSF1, CSGALNACT1, CSK, CSNK1D, CSNK1E, CSRNP1, CSTB, CSTF1, CSTF2T, CTC1, CTCF, CTDSP2, CTH, CTHRC1, CTNNA1, CTNNAL1, CTNNB1, CTNS, CTSA, CTSB, CTSC, CTSH, CTSV, CTTN, CUL1, CUL4A, CUL9, CUX1, CX3CL1, CXXC5, CYB561A3, CYB5R2, CYBRD1, CYCS, CYFIP2, CYLD, CYP1B1, CYP51A1, CYTH1, CYTH3, DAB2, DACT1, DAG1, DAGLA, DAP3, DAXX, DAZAP1, DBI, DBP, DCAF7, DCAKD, DCBLD1, DCTN1, DCTN2, DCTN4, DCTN6, DCUN1D1, DCXR, DDAH1, DDAH2, DDB2, DDR1, DDX11, DDX17, DDX20, DDX24, DDX39A, DDX54, DDX6, DDX60L, DECR1, DEGS1, DENND2B, DENND4C, DEPDC1, DERL1, DERL2, DERL3, DGKD, DGKE, DGKQ, DHDDS, DHX38, DHX8, DIAPH3, DIDO1, DKC1, DLC1, DLG1, DLX6, DMAC2, DMC1, DMD, DNAJA1, DNAJB1, DNAJB2, DNAJC2, DNAJC9, DNM1, DNM2, DNMT1, DNMT3B, DNTTIP2, DOCK4, DOK5, DOLPP1, DPAGT1, DPF3, DPM2, DPP3, DPY30, DPYSL2, DRAP1, DRC4, DRC8, DSG2, DST, DTYMK, DUSP1, DUSP10, DUSP12, DUSP14, DUSP2, DUSP3, DUSP6, DUSP9, DVL1, DVL2, DYNC1H1, DYNC1I1, DYNC2I2, DYNLRB1, DYNLT1, E2F1, E2F2, EBAG9, EBNA1BP2, ECE2, ECH1, ECHDC2, ECHS1, ECI1, EDF1, EEF1AKMT3, EFNA1, EFNB1, EFNB2, EGLN3, EGR1, EGR2, EI24, EID1, EIF1AX, EIF2AK1, EIF2AK2, EIF2AK3, EIF2AK4, EIF2B2, EIF2B3, EIF2B4, EIF2S1, EIF2S3, EIF3D, EIF4A2, EIF4A3, EIF4E, EIF4EBP1, EIF4G2, EIF5, EIF5A2, EIF5B, EIPR1, ELF1, ELF2, ELK4, ELL, ELMO1, ELOC, ELOVL5, ELOVL6, ELP1, ELP4, EMG1, EML2, EMP1, EMP3, ENAH, ENC1, ENG, ENO1, ENO3, ENOSF1, ENPP2, ENTREP1, EP300, EPB41L1, EPHA2, EPHA7, EPHB2, EPHB3, EPHX1, EPHX2, EPRS1, EPS15L1, ERAP1, ERBB2, ERC1, ERCC1, ERCC3, ERCC5, ERCC6, ERGIC1, ERGIC3, ERN1, ERP44, ERRFI1, ERVMER34-1, ESRRA, ETNK1, ETNK2, ETS1, ETS2, ETV1, ETV6, EVL, EXOC4, EXOC5, EXOSC2, EXOSC3, EXOSC7, EXOSC9, EXT1, EYA1, EYS, EZR, F11R, F3, F5, F8, FAAH, FADS3, FAH, FAM107B, FAM110B, FAM117A, FAM117B, FAM13A, FAM149A, FAM171B, FAM181B, FAM193A, FAM234A, FAM3A, FANCG, FAP, FARP1, FARP2, FARS2, FASN, FASTKD4, FBLN1, FBN1, FBXL18, FBXL4, FBXL6, FBXO27, FBXO32, FBXO4, FDPS, FDX1, FEN1, FERMT2, FGD3, FGD4, FGF11, FGF7, FGFR1, FGFR2, FGFR3, FGL2, FHL2, FHOD3, FKBP10, FKBP1B, FLII, FLNA, FLNB, FLOT1, FLRT1, FLRT3, FLVCR2, FMO5, FN1, FNBP1, FNDC3A, FNDC4, FOLH1, FOS, FOXC1, FOXJ3, FOXM1, FOXN3, FPGS, FREM2, FREM3, FRMD3, FRY, FSCN1, FSD1L, FST, FSTL3, FTH1, FUBP1, FUCA1, FURIN, FUT8, FXN, FXR1, FYB1, FYN, FYRD1, FZD1, FZD5, G2E3, G6PC3, GAB1, GABBR1, GABPA, GABRA2, GABRA3, GAD1, GADD45B, GALNS, GALNT3, GALNT5, GALNT7, GANAB, GAPDH, GAPVD1, GAS1, GAS2, GATM, GBA1, GBA2, GBP2, GCH1, GCNT1, GDI1, GEM, GEMIN2, GEMIN6, GFPT2, GGA3, GID4, GIMAP2, GINS2, GINS4, GIT2, GJA1, GJB1, GLA, GLB1L2, GLCCI1, GLCE, GLG1, GLIS2, GLMN, GLRX, GLS, GLUD2, GLUL, GMCL1, GMNN, GMPPA, GMPS, GNA11, GNA12, GNAI2, GNAI3, GNAO1, GNB1, GNB1L, GNB2, GNB3, GNG10, GNG11, GNG12, GNG5, GNG7, GNPAT, GNS, GOLGA8A, GORAB, GOT1, GPAM, GPATCH8, GPC3, GPD1, GPD2, GPI, GPM6B, GPNMB, GPR176, GRAMD2B, GRB10, GRB2, GRHPR, GRIA3, GRIK2, GRK2, GRK3, GRK5, GRPEL1, GSDMD, GSK3A, GSN, GSPT1, GSR, GSTA1, GSTA4, GSTM3, GSTT1, GSTZ1, GTF2A2, GTF2E1, GTF2E2, GTF2F2, GTF2H1, GTF2I, GTF3C2, GTF3C3, GTPBP4, GUK1, GUSB, GYG1, H1-2, H1-4, H2AC4, H2AC6, H2AC7, H2AX, H2AZ1, H2BC11, H2BC13, H2BC21, H2BC3, H2BC9, H3-3B, H3C10, H3C7, H4C3, H6PD, HACD1, HADH, HADHA, HADHB, HAUS7, HCFC1R1, HCLS1, HDAC1, HDAC11, HDAC3, HDAC4, HDAC5, HDAC9, HDLBP, HEBP1, HELLS, HES1, HES6, HESX1, HEXA, HEY1, HIF1AN, HIGD1A, HINT1, HIP1, HIVEP1, HJURP, HLA-A, HLA-C, HLA-DMA, HLA-DPA1, HLA-DPB1, HLA-DRA, HLA-E, HLA-F, HLTF, HMBOX1, HMGA1, HMGB1, HMGB2, HMGCR, HMMR, HMOX1, HNRNPA0, HNRNPA3, HNRNPH1, HNRNPL, HNRNPU, HNRNPUL1, HOMER3, HOXA10, HOXA13, HOXD8, HPCAL1, HRAS, HSD17B11, HSD17B4, HSD17B6, HSD17B7, HSPA1A, HSPA1L, HSPA4, HSPA5, HSPA6, HSPA8, HSPA9, HSPG2, HTATSF1, HUWE1, HYAL1, HYAL2, HYOU1, HYPK, IARS1, ICA1, ICAM1, ID1, ID2, IDS, IDUA, IER2, IFFO2, IFI16, IFI30, IFI44, IFI6, IFIH1, IFIT2, IFITM1, IFRD2, IFT74, IFT81, IGF2BP2, IGF2R, IGFBP2, IGFBP4, IGFBP5, IGFBP7, IKBKB, IKBKE, IKBKG, IL12A, IL17RA, IL1RAP, IL4R, IL6ST, ILF3, IMPA1, IMPDH2, INCENP, INPP5A, INPPL1, INSIG2, INSR, IPO5, IPO7, IPO8, IPO9, IPPK, IQCC, IQGAP1, IRAK1, IRAK2, IRF2, IRF3, IRF4, IRS1, ISG15, ITGA1, ITGA2, ITGA6, ITGA7, ITGAV, ITGB1, ITGB1BP2, ITGB3, ITGB5, ITGB6, ITM2B, ITM2C, ITPKA, ITPKB, ITPR1, ITPR2, ITPR3, IVNS1ABP, JAK1, JAK2, JAZF1, JMJD1C, JUN, JUNB, JUND, JUP, KAT2B, KAT5, KAT6A, KAT6B, KAT8, KATNB1, KBTBD2, KCNB2, KCNK1, KCNMB3, KCNS3, KCTD12, KCTD3, KDELR2, KDM1A, KDM2B, KDM5A, KEL, KHDRBS1, KHNYN, KHSRP, KIAA0930, KIAA1549L, KIF15, KIF20A, KIF20B, KIF23, KIF2C, KIF3B, KIF4A, KIFC1, KIT, KLF10, KLF12, KLF15, KLF7, KLHDC3, KLHL24, KLHL6, KLHL7, KLRC3, KMO, KPNA2, KPNB1, KRAS, KRT18, LAMA4, LAMB1, LAMC1, LAMP1, LAP3, LAPTM5, LARP6, LASP1, LAT, LBR, LCA5, LCORL, LCP1, LDAH, LDB1, LDHA, LDHB, LDLR, LDLRAP1, LENEP, LEPR, LGALS1, LGALS3BP, LHFPL2, LHFPL6, LHX6, LIG1, LIG4, LIMK2, LIX1, LLGL2, LMNB1, LPAR1, LPCAT4, LPL, LRCH4, LRIG1, LRRC58, LSM1, LSM3, LSM4, LST1, LTB4R, LTBP1, LTK, LUC7L3, LUM, LY6E, LY96, LYN, LYPLA2, LYST, M6PR, MACC1, MADD, MAF, MAGED2, MAGEE1, MAL, MAML3, MAN1A2, MAN2C1, MANBA, MAP1B, MAP2K1, MAP2K2, MAP2K3, MAP2K4, MAP2K6, MAP2K7, MAP3K1, MAP3K10, MAP3K11, MAP3K13, MAP3K14, MAP3K20, MAP3K5, MAP3K7, MAP4K4, MAP4K5, MAP7D3, MAPK1, MAPK10, MAPK11, MAPK13, MAPK14, MAPK3, MAPK7, MAPK8, MAPK8IP1, MAPK8IP3, MAPK9, MAPKAP1, MAPKAPK2, MAPRE2, MARCKS, MARCKSL1, MARK3, MARK4, MARS2, MARVELD1, MAT2A, MAT2B, MATN1, MATN2, MAX, MBNL2, MBP, MCAM, MCL1, MCM10, MCM6, MCM7, MCTP1, MDC1, MDFI, MDH2, MDK, MDM2, MECOM, MECP2, MED12, MED13, MED13L, MED14, MED15, MED16, MED21, MED30, MED4, MED8, MEF2A, MEIS2, MELK, MERTK, MEST, METAP1, METTL4, MFAP2, MFF, MGAT2, MGP, MGRN1, MGST1, MGST3, MIB2, MICA, MICAL2, MICALL2, MID1IP1, MIF, MIS12, MIS18BP1, MITF, MKLN1, MKNK1, MKNK2, MLST8, MLX, MLYCD, MMD, MMP14, MMP16, MNAT1, MNT, MOB4, MOBP, MOGAT1, MON2, MORN1, MPC2, MPP1, MPP3, MPPED2, MPST, MPZL2, MR1, MRPL3, MRPL32, MRPL50, MRPL51, MRPL54, MRPL55, MRPS11, MRPS12, MRPS18C, MS4A3, MSH2, MSH3, MSI2, MSMO1, MSX1, MT1F, MT1X, MT2A, MT3, MTA1, MTCL1, MTERF2, MTF2, MTFR1, MTHFD2, MTMR1, MTMR3, MTMR4, MTOR, MTRES1, MTSS1, MTUS1, MVB12A, MXD3, MXD4, MYBL1, MYC, MYH10, MYH14, MYH9, MYLK, MYO10, MYO18A, MYO5C, MYO9A, MZF1, N4BP2L1, NAA10, NAA50, NAGA, NAMPT, NAPA, NASP, NAT9, NAV3, NBL1, NBPF10, NCAM2, NCAPD2, NCBP2, NCEH1, NCK1, NCK2, NCKAP1, NCOR1, NCOR2, NDC80, NDN, NDRG4, NDUFA13, NDUFA3, NDUFA5, NDUFB2, NDUFS2, NDUFS7, NEDD4, NELFE, NELL2, NEMP1, NEU1, NFASC, NFAT5, NFATC1, NFATC2, NFATC3, NFATC4, NFIA, NFIC, NFIL3, NFKB1, NFKBIA, NFKBIE, NFKBIL1, NFYC, NHERF1, NIBAN2, NINJ1, NIPAL3, NIPSNAP1, NKX3-1, NLRX1, NME1, NME3, NME4, NMNAT1, NMRAL1, NMT2, NNT, NOA1, NOAZFP, NOC2L, NOL8, NOLC1, NOP53, NOP58, NOTCH2, NOTCH3, NPAS2, NPDC1, NPEPL1, NPHP1, NPHP3, NQO1, NR1D2, NR2F1, NR3C1, NR4A1, NR4A2, NRAS, NRCAM, NRGN, NRP1, NSA2, NSD1, NT5C2, NUCLEOLIN, NUDT1, NUFIP2, NUP155, NUP205, NUP214, NUP37, NUP42, NUP43, NUP54, NUP85, NUP93, NUSAP1, OAS1, OAS3, OCLN, OCRL, OGA, OLA1, OPHN1, ORAI1, ORC3, ORC5, ORC6, OSBPL1A, OSBPL3, OSGIN2, OSTF1, OXNAD1, OXSM, OXSR1, P2RX5, P2RX7, PAAF1, PABPC4, PABPN1, PADI2, PAG1, PAIP2, PAK1, PAK2, PAK3, PAK5, PALB2, PALLD, PARD3, PARP2, PARVB, PAXBP1, PBX3, PC, PCBD1, PCBD2, PCBP2, PCCB, PCDH11X, PCDH17, PCK2, PCM1, PCNA, PCOLCE, PCOLCE2, PCP4L1, PCTP, PCYT2, PDCD4, PDCD7, PDE3B, PDE9A, PDGFC, PDGFRL, PDHX, PDK4, PDLIM4, PDLIM7, PDPK1, PDSS2, PEG10, PELI1, PEMT, PER1, PERP, PEX26, PEX6, PFKFB3, PFKM, PFKP, PFN2, PGD, PGGT1B, PGLS, PGM1, PGM5, PHB1, PHC2, PHF11, PHF7, PHGDH, PHKA1, PHKB, PHLDA1, PI4KB, PIAS2, PICK1, PIDD1, PIGB, PIGC, PIGO, PIGQ, PIGS, PIGU, PIGX, PIGY, PIGZ, PIK3AP1, PIK3C2B, PIK3CA, PIK3CB, PIK3CD, PIK3R1, PIK3R2, PIK3R3, PIK3R4, PIKFYVE, PIM1, PIM2, PIN1, PIP4K2A, PKDCC, PKIA, PKM, PKMYT1, PKN1, PKP2, PLA2G4A, PLA2G4B, PLAUR, PLBD1, PLCB1, PLCB4, PLCE1, PLCG1, PLD1, PLD6, PLEKHG2, PLK1, PLK3, PLLP, PLPP1, PLPP3, PLS1, PLTP, PMAIP1, PML, PMP22, PMPCB, PNKP, PNP, PNPO, POFUT1, POLB, POLD1, POLD2, POLE, POLE2, POLE4, POLG, POLG2, POLI, POLR1D, POLR1G, POLR2A, POLR2B, POLR2F, POLR2G, POLR2H, POLR2I, POLR2J, POLR3A, POLR3G, POLR3GL, POLR3H, POM121, POP5, POP7, POU6F1, PPARGC1A, PPARGC1B, PPFIA1, PPIH, PPIL2, PPM1A, PPM1B, PPM1D, PPM1G, PPM1L, PPME1, PPP1CA, PPP1CB, PPP1R10, PPP1R12A, PPP1R12B, PPP1R14B, PPP1R15A, PPP1R15B, PPP1R16B, PPP1R2, PPP1R35, PPP1R3C, PPP1R9A, PPP2CA, PPP2R1A, PPP2R1B, PPP2R2A, PPP2R2C, PPP3CC, PPP6C, PPP6R1, PPT1, PPT2, PRCP, PRDX6, PRELID2, PRIM2, PRIMA1, PRKACA, PRKACB, PRKAR1A, PRKAR1B, PRKAR2A, PRKAR2B, PRKCA, PRKCD, PRKCE, PRKCI, PRKD3, PRKDC, PROM1, PRP4K, PRPF31, PRR11, PRRC1, PRRC2C, PRXL2A, PSAT1, PSD3, PSEN2, PSMA1, PSMA4, PSMA5, PSMB1, PSMB10, PSMB3, PSMB4, PSMB6, PSMB7, PSMB8, PSMB9, PSMC2, PSMC3, PSMD1, PSMD7, PSME2, PSME4, PSPH, PSRC1, PTCD2, PTCH1, PTGES2, PTK2, PTK2B, PTN, PTOV1, PTP4A3, PTPA, PTPN1, PTPN13, PTPN2, PTPN21, PTPRK, PTPRZ1, PTS, PURB, PVR, PWP1, PXK, PXMP2, PYCR1, PYGL, PYGM, QKI, QSOX1, RAB10, RAB13, RAB14, RAB27A, RAB28, RAB29, RAB2A, RAB31, RAB38, RAB3A, RAB3D, RAB5A, RAB6A, RAB9B, RABGAP1L, RABGGTB, RAC1, RACGAP1, RAD1, RAD17, RAD21, RAD23A, RAD23B, RAD51AP1, RAD51C, RAD54B, RAD9A, RAE1, RAF1, RAI1, RALA, RALBP1, RALGAPB, RALGDS, RALGPS2, RAMAC, RAN, RANBP2, RAP2A, RAPGEF1, RAPGEF2, RARA, RARRES1, RASA1, RASA3, RASAL2, RASGEF1C, RASGRP3, RASSF1, RASSF2, RB1, RBBP4, RBBP6, RBBP8, RBCK1, RBL2, RBM14, RBM15, RBM17, RBM19, RBM25, RBM4B, RBM5, RBM6, RBMS3, RBMX, RBP7, RBPJ, RBPMS, RBX1, RCAN1, RCL1, RCN1, RDH11, REC8, REL, RELA, RELB, RELL1, RETREG1, RETSAT, RFC1, RFC2, RFC3, RFC4, RFC5, RFWD3, RFX7, RGL2, RGS10, RGS2, RGS5, RHBDD2, RHD, RHEB, RHOA, RHOB, RHOU, RHPN2, RICTOR, RINT1, RIOK3, RIPK4, RIPPLY3, RIT1, RLF, RLIM, RMND5A, RMND5B, RNASEH2B, RND3, RNF11, RNF123, RNF13, RNF139, RNF14, RNF141, RNF19B, RNF208, RNF31, RNMT, ROCK1, ROCK2, ROR1, RPA1, RPA4, RPAIN, RPL10, RPL12, RPL13A, RPL15, RPL27, RPL27A, RPL28, RPL29, RPL31, RPL35, RPL39L, RPL41, RPL6, RPL7, RPN1, RPP25, RPS13, RPS14, RPS15, RPS18, RPS19, RPS24, RPS25, RPS27A, RPS27L, RPS6, RPS6KA1, RPS6KA4, RPS8, RPSA, RRAGA, RREB1, RRM2, RRS1, RSPRY1, RTF1, RTN3, RTP4, RUNX1, RUNX2, RUSC1, RUVBL1, RXRA, RXRB, RXRG, RYBP, S100A10, S100A4, S100B, SAC3D1, SACK1H, SAFB, SAMD4B, SAP30L, SARAF, SARS2, SAT1, SC5D, SCARB1, SCD, SCG5, SCHIP1, SCMH1, SCML1, SCN9A, SCP2, SDC1, SDC4, SDF2, SDF2L1, SDHC, SEC14L1, SEC14L2, SEC23A, SEC23IP, SEC61A2, SEC61G, SEH1L, SEL1L, SELENOM, SELENOP, SELENOW, SEMA3B, SEMA3C, SEMA4D, SEMA4F, SEMA6A, SENP1, SENP2, SENP6, SERBP1, SERGEF, SERP1, SERPINA5, SERPINB6, SERPINE2, SERPINF1, SERPINH1, SERPINI1, SESN1, SESN2, SETX, SFI1, SFMBT1, SFPQ, SFRP1, SFXN3, SGCB, SGCD, SGK1, SH2B2, SH3BGR, SH3BGRL, SH3BGRL2, SHB, SHC1, SHE, SHMT1, SHMT2, SIAH1, SIDT2, SIGMAR1, SIN3A, SIRPA, SIRT1, SIRT3, SIVA1, SKA3, SKAP2, SKI, SKIC8, SKP1, SKP2, SLBP, SLC16A2, SLC16A6, SLC20A1, SLC22A23, SLC22A4, SLC25A1, SLC25A13, SLC25A3, SLC25A4, SLC25A5, SLC25A51, SLC27A2, SLC29A2, SLC2A1, SLC2A4, SLC31A1, SLC35E4, SLC36A4, SLC3A2, SLC43A1, SLC45A3, SLC4A11, SLC4A7, SLC5A3, SLC66A2, SLC6A6, SLC6A8, SLC7A2, SLC7A6, SLC7A8, SLC9A1, SLIT2, SMAD1, SMAD3, SMAD4, SMAD5, SMARCA2, SMARCA4, SMARCA5, SMARCAL1, SMARCC2, SMARCE1, SMC2, SMG1, SMNDC1, SMPD2, SMS, SMURF2, SNAPC1, SNAPC4, SNRK, SNRPB, SNTB2, SNUPN, SNX1, SNX10, SNX6, SNX9, SOBP, SOCS2, SOD1, SOD2, SOD3, SORBS1, SORBS2, SORL1, SOS1, SOX10, SOX4, SOX5, SP100, SPAG7, SPARC, SPATA13, SPHK2, SPOCK1, SPP1, SPR, SPRED2, SPRY1, SPRYD4, SPRYD7, SPSB2, SPTAN1, SPTLC2, SRC, SREBF2, SRF, SRGN, SRI, SRP72, SRP9, SRPK2, SRPRA, SRRM2, SRRT, SRSF2, SRSF3, SRSF4, SRSF9, SSBP1, SSBP2, SSR1, SSR4, SSRP1, SSX2IP, ST3GAL3, ST3GAL5, ST3GAL6, ST6GAL1, ST6GALNAC2, STAT1, STAT3, STAT5B, STC1, STC2, STEAP3, STIL, STIP1, STK11, STK17A, STK17B, STK39, STMN1, STOML1, STON1, STRBP, STS, STT3B, STX10, STX6, STXBP2, SUB1, SUCLA2, SUGCT, SULF2, SUN2, SURF1, SUV39H2, SUZ12, SYNCRIP, SYNGR2, SYNM, SYPL1, TAB1, TAB2, TAB3, TACC2, TAF10, TAF1A, TAF1C, TAF9B, TAGLN, TANK, TAOK2, TAOK3, TAP1, TARBP2, TARS3, TAS2R14, TBC1D31, TBC1D4, TBC1D9, TBL1XR1, TCEA1, TCEAL9, TCF4, TCF7, TCF7L2, TCN2, TDP1, TEAD2, TERT, TESK2, TEX15, TEX9, TFAP2A, TFPI2, TFRC, TGFB1I1, TGFB2, TGFBR1, TGFBR2, TGIF1, THBS1, THBS2, THBS3, THRAP3, THY1, TIAL1, TIFA, TIMM29, TIMM8B, TIMM9, TIMP1, TIMP2, TIPIN, TJP1, TK2, TLK1, TLN1, TM7SF2, TM9SF4, TMC6, TMEM101, TMEM107, TMEM131, TMEM176B, TMEM258, TMEM26, TMEM64, TMEM65, TMEM94, TMEM97, TMPO, TMSB10, TMT1A, TMTC1, TMTC2, TNC, TNFAIP3, TNFAIP6, TNFAIP8, TNFRSF10B, TNFRSF12A, TNFRSF13C, TNFRSF19, TNFRSF1A, TNFRSF25, TNFSF10, TNIP1, TNK2, TNPO1, TNS2, TNS3, TOB2, TOGARAM1, TOMM22, TOP1, TOP2A, TOX4, TP53, TP53BP2, TP53INP2, TPD52, TPI1, TPM1, TPM4, TPP1, TPR, TPST1, TPT1, TPX2, TRAF1, TRAF6, TRAIP, TRAM1, TRAP1, TRIM16, TRIM23, TRIM26, TRIM27, TRIM28, TRIP12, TRIP6, TRMT1, TRO, TRPC1, TRPC4AP, TRPS1, TSC1, TSC22D3, TSEN34, TSLIG3A, TSLIG3B, TSPAN12, TSPAN13, TSPAN4, TSPAN5, TSPAN7, TTC27, TTC28, TTF2, TTK, TTLL4, TUB, TUBA1A, TUBB, TUBB2B, TUBB6, TUT7, TWF1, TXLNG, TXN, TXNRD1, TXNRD2, TYMP, TYR, TYRO3, TYRP1, U2AF1, UBA6, UBB, UBC, UBE2D2, UBE2D3, UBE2D4, UBE2H, UBE2I, UBE2K, UBE2L3, UBE2N, UBE3A, UBE4A, UBE4B, UBN2, UBQLN2, UBR2, UBR5, UBXN2A, UCHL1, UGCG, UGDH, UGGT2, UGP2, UHMK1, UHRF1, ULBP2, ULK2, ULK4, UNC119, UQCR11, UQCRC2, UQCRH, UQCRQ, USE1, USF1, USF2, USP18, USP24, USP3, USP46, USP6NL, UXT, VAPB, VCAN, VCP, VDAC1, VEGFA, VGLL3, VHL, VLDLR, VMA21, VPS18, VPS25, VPS37C, VPS37D, VPS45, VPS53, VPS72, VPS9D1, VTI1A, VWA5A, VWCE, VWF, WARS1, WARS2, WBP1L, WDR33, WDR45B, WDR47, WDR74, WDR91, WIPF1, WNK2, WWOX, WWTR1, XAB2, XIAP, XPA, XPO5, XPOT, XRCC4, XRN2, XYLT1, YARS1, YBX3, YIPF5, YTHDC2, YWHAB, YWHAE, YWHAG, YWHAZ, ZBED8L, ZBTB1, ZBTB18, ZBTB25, ZBTB47, ZC3HAV1, ZCCHC14, ZDHHC14, ZFAND5, ZFAT, ZFP36, ZHX2, ZHX3, ZNF189, ZNF217, ZNF24, ZNF268, ZNF32, ZNF436, ZNF44, ZNF45, ZNF473, ZNF512B, ZNF521, ZNF582, ZNF599, ZNF696, ZNHIT3, ZRSR2, ZSWIM4, ZWINT
